Paper: PMC8927592
Gene lists read by software from the paper's tables and supplementary files (Rummagene). Names were converted to human gene symbols, whatever the organism studied; row order is not kept.

Column: 41598_2022_8058_MOESM2_ESM.docx-4-Gene; 41598_2022_8058_MOESM2_ESM.docx-5-Gene
Caption: human leukocyte antigen (HLA)-haplogenotypes were as follows: HLA-DR3/4, HLA-DR4/4, HLA-DR4/8 or HLA-DR3/3 (Supplementary Table **S1**)  Supplementary Information 2
Genes (31): ACTRT3, ATM, BLM, C11orf97, DDX11, DYRK4, FNDC8, GOLT1B, LRRC41, MRE11, NBN, PARP1, PARP2, PIK3C3, PINX1, POT1, PRKDC, RAD50, RAD51AP1, RAD51C, RAD54L, RECQL, RECQL4, RECQL5, TEP1, TERF1, TERF2, TERT, TNKS, TNKS2, WRN
